Paper: PMC9806015
Gene lists read by software from the paper's tables and supplementary files (Rummagene). Names were converted to human gene symbols, whatever the organism studied; row order is not kept.

Column: CTM2-13-e1155-s024.docx-0-Marker_gene_1
Caption: LUAD, eleven kinds of cell lineages were identified (Figure S14A and B and Table **S8**)  Supporting information. Supplementary table 9. Marker genes for annotation of major cell types in external single‐cell RNA sequencing dataset of squamous cell lung cancer  Click here for additional data file
Genes (9): CD163, CD3D, CD79A, COL3A1, CST3, KRT8, NKG7, S100A9, SLC18A2

Column: CTM2-13-e1155-s024.docx-0-Marker_gene_2
Genes (8): CD2, CLDN4, COL1A1, FCGR3A, GNLY, MS4A1, S100A11, TPSAB1

Column: CTM2-13-e1155-s024.docx-0-Marker_gene_3
Genes (8): CCL5, CD79B, CXCL13, LUM, LYZ, S100A8, SFTPB, TPSB2

Column: CTM2-13-e1155-s009.docx-0-Marker_gene_1
Caption: DFS compared with those of high‐IRRS (log‐rank p < .001) (Figures 5D–F and Table **S6**)  Supplementary table 7. Marker genes for annotation of major cell types in internal single‐cell RNA sequencing dataset of lung adenocarcinoma  Click here for additional data file
Genes (11): CD163, CD3D, COL1A1, EMCN, G0S2, IFI30, KRT8, MMP7, MS4A2, NKG7, TBX2

Column: CTM2-13-e1155-s009.docx-0-Marker_gene_2
Genes (12): ACAN, AIF1, CCL5, COL3A1, GZMK, KRT16, LYZ, MMP13, MS4A1, S100A9, TEK, TMEM233

Column: CTM2-13-e1155-s009.docx-0-Marker_gene_3
Genes (12): BANK1, CLDN4, CXCL13, FCGR3A, GNLY, HAPLN1, HOXB2, LST1, LUM, MCAM, RSAD2, SLC18A2

Column: CTM2-13-e1155-s022.docx-0-Marker_gene_1
Caption: based on the expression of classical gene markers (Figures 7A and B and Table **S7**)  Supporting information. Supplementary table 8. Marker genes for annotation of major cell types in external single‐cell RNA sequencing dataset of lung adenocarcinoma  Click here for additional data file
Genes (11): CD1C, CD3D, CD68, CD79A, COL3A1, EMCN, EPCAM, G0S2, KRT7, NKG7, TPSB2

Column: CTM2-13-e1155-s022.docx-0-Marker_gene_2
Genes (10): CD163, CD3E, CD83, COL1A1, GZMA, IGFBP4, KRT18, LST1, TACSTD2, TPSAB1

Column: CTM2-13-e1155-s022.docx-0-Marker_gene_3
Genes (11): CD2, CPA3, HLA-DQB1, IFI27, KLRD1, KRT8, LUM, LYZ, MNDA, MZB1, TM4SF1

Column: CTM2-13-e1155-s003.docx-0-Marker
Caption: First, **1**  Supporting information. Supplementary table 1. Information of primary antibodies used in the multiplex immunofluorescence test  Click here for additional data file
Genes (9): CD163, CD274, CD38, CD4, CD68, CD8A, CEACAM8, FOXP3, PROM1
